Paper: PMC11568154 (part 3 of 3)
Source: Rummagene, which extracts columns of genes from supplementary tables. Genes are given as human symbols even where the study used another organism, and not in the table's order.

Column: 41698_2024_752_MOESM1_ESM.pdf-95-CYTH1
Genes (61): CAPZA1 ATP5F1D TMOD3 CYLD ARHGAP30 TBXAS1 COPE SPCS1 ACAP2 ATP1A1 APRT NAA38 MACROH2A1 ATP5F1B TGFB1 ELOB ALKBH7 EEF1G GBP4 BRK1 ACSL1 COX8A SOCS3 CHCHD10 EIF3E PAK2 COX5A GRINA CCRL2 AVPI1 TMBIM4 COX6B1 CMTM7 NOP53 CAST NFKBIZ ATP5PB CDC42 EIF3A DDIT4 DDX5 HIF1A CCL20 HNRNPC WAC REEP5 ZEB2 SH3BGRL CTSH EIF1B CEBPB PLK3 RAB20 GNAI2 TOP1 GNS COX6A1 RNASEK GLIPR1 RPL3 HLA-DQB1

Column: 41698_2024_752_MOESM1_ESM.pdf-96-IL10RB
Genes (45): FYB1 H2AZ1 UQCRB NFKBIA HLA-DRB5 CD74 MARCKS COXFA4L3 PPIF PPDPF YWHAZ UCP2 TNFAIP2 TMEM176B POLR1F WDR83OS ISG15 DRAM1 ATP6V1G1 S100A10 C1QB SELENOK C1QA CAP1 CXCR4 INSIG1 C1QC ACTG1 SOD1 IRF1 HLA-DPA1 RGS2 RPL23 CD86 CFLAR HSPA8 CEBPD ARL6IP4 RHOA JAK1 UBC NOP10 HLA-DRA IFNGR2 RPLP0

Column: 41698_2024_752_MOESM1_ESM.pdf-97-HLA-DRB1
Genes (45): GPNMB CD302 FOLR2 SLC40A1 LIPA HLA-DQB1 CD163 LGMN CD63 A2M CD68 CST3 IGSF6 HLA-DQA1 VCAM1 TYROBP CPVL TIMP2 RNASET2 AXL CD5L GRN PLD3 HLA-DMA CREG1 FEZ2 CD81 HLA-DPB1 FCGRT APOE PSAP EBI3 HLA-DMB SLCO2B1 FCGR3A NPC2 IL18 MS4A4A SELENOP CTSB MS4A7 B2M MS4A6A VSIG4 ITM2B

Column: 41698_2024_752_MOESM1_ESM.pdf-98-CTSZ
Genes (63): LY86 SAMHD1 VMO1 FTL CTSH GAA IGSF21 CXCL12 CPM MFSD1 RNF130 KCNMA1 NRP1 IFNGR1 SNX6 CD14 MPEG1 CD9 DHRS9 ADA2 RGS1 GPR34 MAN2B1 TREM2 LAIR1 CYBA MSR1 YWHAH TSPAN4 RNASE6 LILRB5 LY96 CD72 MRC1 CCL18 FGL2 PLA2G7 CTSC FCHO2 APOC1 EPB41L2 ATP1B1 ADAP2 FCGR1A RAB32 PPT1 HLA-DOA FPR3 FABP5 C1orf54 CD59 FUCA1 NENF LYZ CTSD SCD SCARB2 BLVRB FABP4 NR1H3 ALCAM SDC3 CYFIP1

Column: 41698_2024_752_MOESM1_ESM.pdf-100-ITLN1
Genes (6): CD5L NR1H3 CDH5 IL6 TMIGD3 KCNJ10

Column: 41698_2024_752_MOESM1_ESM.pdf-101-PLAC8
Genes (19): VSIG4 STOM VCAM1 C1QA AXL DST BASP1 IFI27 EPB41L2 CLIC2 FCGRT FTL ALDH2 IL18 C2 KCNJ2 CFP EXT1 C1QB

Column: 41698_2024_752_MOESM1_ESM.pdf-102-RND3
Genes (38): CCL4L2 MS4A6A NBN NFE2L3 CD226 CXCL12 SCD TCN2 TMEM26 IFT74 RAPGEF2 GLUL LIPA GPR137B CD38 FUCA1 CD80 CTSB PSTPIP2 SDC3 CPVL ACTN1 CD44 DLL1 MYO9A SERPING1 CD163 CMKLR1 BCAM HCAR3 DRAM1 C1QC FEZ1 SMPDL3A G0S2 VIM TMSB4X GBP1

Column: 41698_2024_752_MOESM1_ESM.pdf-103-SIGLEC9
Genes (61): LILRB1 CREG1 CYBA P4HA1 HLA-A PDE4DIP C1orf54 DNAJC5B RGL1 PRCP TNIP3 CD63 CD81 CXCL10 ICAM1 ME1 CFD HLA-E MRC1 GCH1 CALHM6 LILRB4 EBI3 CCL3 CCL20 CD82 IRF8 PROS1 SOCS3 SIGLEC1 FCGR3A BIRC3 KMO CR1 TMEM123 SLCO4A1 MS4A7 TIMP1 IL1B PRDX1 LAP3 COMT PLEK SAMSN1 B2M ACP2 CTSS CCL4 MMD SLC39A8 SAA1 SUCNR1 SOD2 SNX10 SPIC RNASET2 TNFAIP8 NINJ1 C11orf96 RGS1 PTGER4

Column: 41698_2024_752_MOESM1_ESM.pdf-104-MARCKS
Genes (61): USP12 GUSB CYBB GRAMD1A HSD17B12 UGCG IFI6 GNG10 RNF144B RUFY3 CCR1 ARID5B LILRB5 ABCA1 NFKBIE IGSF6 CD68 TPP1 ORM1 KYNU LGALS3BP MPEG1 NPL TNF RAB32 TNFAIP2 CNDP2 HNMT ACSL1 CXCL3 SLC2A6 LY96 ATP11C DNASE2 PIK3AP1 EGR1 UBE2D1 PFKFB3 ARHGAP31 NBPF19 VAMP8 PLTP HMOX1 TNFSF10 DMXL2 GLRX PHACTR2 AOAH ACVRL1 HLA-DRA SCARB2 SAA2 BCL6 PDE4B EHD1 TFEC RFK HLA-B C1orf162 PLD3 SCIMP

Column: 41698_2024_752_MOESM1_ESM.pdf-105-CST3
Genes (62): RPS9 TSPAN4 ZFYVE16 FCHO2 CORO1B FABP3 COXFA4L3 TNFSF13B RPS6 CCL23 EPSTI1 IFNAR1 CTBS HLA-DRB1 IFI44L NCK1 SIGLEC7 LGALS8 NECTIN2 LY6E RPS20 VAMP5 HLA-DPA1 HLA-C TRPV4 SKIL PLA2G7 MAP3K8 NCOA4 RPL27A IRF1 TRIM14 ADM STAT1 MYD88 APOE FILIP1L GNB4 RPS29 MRC2 RPL23 FEZ2 CTSL NCEH1 BATF EPB41L3 LYVE1 PYGL ZBTB10 RNF19B VMO1 CCND1 FNDC3B PRKAR1A FMNL2 ABCG1 HLA-DRB5 HLA-DQA1 IFIT3 CTSZ HCAR2 RPN2

Column: 41698_2024_752_MOESM1_ESM.pdf-106-XBP1
Genes (62): FXYD2 HP TRIB1 ABI1 CEBPD E2F3 IFNGR2 SLC40A1 CLEC12A GBP2 TLR2 CD52 WTAP RAP1B ANXA5 GNS PTTG1IP N4BP1 TYMP SQOR PRNP BST2 ATP2B1 CTSA PDIA6 NABP1 PLK3 ADGRE1 LY86 JUN RPS18 SCN1B TAGLN2 APOL3 SAT1 CD59 FRMD4A HIF1A NCF1 GPNMB DNASE1L3 SRGN OAS2 IL1A HLA-DQB1 OPTN HLA-DPB1 ARRDC3 GRB2 LIMK2 FOLR2 CD84 NUCB1 P2RY13 SLC8A1 ETNK1 GALNT1 PTAFR CCL3L1 AKR1A1 MAFF MSR1

Column: 41698_2024_752_MOESM1_ESM.pdf-107-TPT1
Genes (62): RAC1 IL1RN AKR1B1 RPL26 CXCL1 RIPK2 ATP1B1 BLOC1S2 THBS1 GAA GRN MXD1 GIMAP5 TMSB10 SELENOT CLIC4 RPL21 EVA1B DENND2D DOCK10 LAMP2 MTPN IQGAP1 RPS11 RBP7 BAZ1A SPATS2L PTPRJ HNRNPAB SLC31A2 YBX1 JAK1 SUMF2 WSB1 FKBP5 ATP6AP2 CD300A M6PR P2RX7 CSF1R MFHAS1 TMT1A CHMP5 MPP1 TMEM37 BCL2L1 SHTN1 ETS2 GTF2A2 CALCOCO2 TAX1BP1 ACTR3 PSMA6 HCLS1 HLA-DMA MAN2B1 DICER1 QKI IRAK2 CD164 BHLHE40 TNFSF9

Column: 41698_2024_752_MOESM1_ESM.pdf-108-FPR1
Genes (23): ICAM4 EIF3D CALML4 DBNL ISG15 TGOLN2 CSF3R SLAMF7 HIVEP1 COXFA4 FNBP1 RAP2B SLC7A7 RAB10 NFKBIZ VASP GADD45B RASSF4 ITM2B RELB ARPC5 CANX TNFAIP3

Column: 41698_2024_752_MOESM1_ESM.pdf-109-Gene_symbol
Genes (13): MAFB BIRC5 CPVL MS4A6A UBE2C KCTD12 STAB1 SPI1 TOP2A RNASE6 MS4A4A LYZ CYBB

Column: 41698_2024_752_MOESM1_ESM.pdf-110-ADAP2
Genes (8): PHACTR1 CD163 RAB32 TGFBI MEF2C MRC1 MPEG1 RAB31

Column: 41698_2024_752_MOESM1_ESM.pdf-111-IFNGR2
Genes (7): CSF1R LYVE1 CD86 TUBB6 CLEC7A LY86 TMEM37

Column: 41698_2024_752_MOESM1_ESM.pdf-115-AIF1
Genes (12): TIMP2 MKI67 SASH1 SPRED1 SLC15A3 GTSE1 CCNB2 DEPDC1 HCK GPR34 PRR11 C1orf54

Column: 41698_2024_752_MOESM1_ESM.pdf-117-CPM
Genes (12): IGSF21 VSIG4 LGMN C1QC RAB20 MSR1 SDC3 PLAU RBM47 GASK1B NRP2 SLC40A1

Column: 41698_2024_752_MOESM1_ESM.pdf-118-CENPF
Genes (14): PID1 VMO1 BCAT1 FOLR2 CTSL LILRB2 CD14 HMMR F13A1 SLC8A1 CXCL16 FCGR2A HNMT NRP1

Column: 41698_2024_752_MOESM1_ESM.pdf-119-DAB2
Genes (35): SHTN1 ANLN TLR4 THBD KLF4 TPX2 CDCA3 ZFHX3 CD302 GNB4 FCGR1A IGSF6 EPB41L3 MMP14 KCNMA1 DPYSL2 MTCL2 SIGLEC1 RAB7B CDKN3 CD209 GRN JDP2 MITF LHFPL2 CDC20 SIRPA GRK3 CDK1 HBEGF RIN2 CCNA2 TTYH3 BMP2K C1QA

Column: 41698_2024_752_MOESM1_ESM.pdf-120-LMO2
Genes (62): PLA2G7 PTGS2 GAS6 CLEC9A SGK1 LRRC25 HPGDS C5AR1 LILRB5 SDS TROAP PRC1 IL6R FPR3 SLC7A7 TBC1D9 AURKB CST3 MELK TFEC CSTA GAS2L3 ETV5 WLS RNASE1 CREG1 TASL LILRB4 CTSB AXL CEP55 WDFY4 PCLAF STAC3 LRP1 NAGA FGD2 CENPA A2M CD93 RGL1 OTOA C1QB PLTP ARPIN IFITM10 CD4 LY96 CD33 ZC3H12C CCL2 ASPM SLCO2B1 ZNF503 ACTN1 HMGB3 TK1 SLC1A3 CCDC88A TNFAIP2 PLK1 FCGRT

Column: 41698_2024_752_MOESM1_ESM.pdf-121-KIF20A
Genes (63): CIT RRM2 BLVRB ITGB5 CTSZ PLAUR RAD51AP1 MNDA ABL2 BUB1B TNFSF13 KIF14 NPC2 PPT1 DIAPH3 RNF130 DMXL2 PLXNB2 SCN1B CCL8 LYL1 UBE2E2 GM2A SHCBP1 KIF11 IL1RN CYFIP1 ATP6V0A1 STMN1 TYMS NUSAP1 CALHM6 IFI30 EMP2 NAV2 KIF4A BASP1 CENPU PSAP GPNMB DUSP3 SCARB1 PDK4 HES1 OGFRL1 RACGAP1 TREM2 CCNB1 SLC29A1 KIFC1 SELENOP CKAP2L EMILIN2 CENPE FGD4 NCF4 TACC3 CENPW LGALS2 SYK ZWINT NCAPD2 HLA-DMB

Column: 41698_2024_752_MOESM1_ESM.pdf-122-MYBL2
Genes (63): PAK1 BUB1 RAB13 HMGN2 C1orf162 CDCA8 BATF3 SLC43A3 CCR1 IL1B COXFA4L3 NCAPH FOXM1 EVI5 DAPK1 ANXA5 CTSH CNTLN TCEAL9 SNX8 CXCL3 NCF2 HLA-DRB5 GAA CXCL1 NECTIN2 FSCN1 LGALS3 CXCL8 ASF1B CENPM MND1 HLA-DOA IMPA2 HMOX1 HLA-DMA MFSD1 SPAG5 HMGB2 ORC6 KIF15 CLEC4A SPINT2 MMP19 LIPA HLA-DRA PLXDC2 NUF2 TUBB TSPAN33 CXCL2 GPR183 KIF23 RUBCNL ABCA1 KNL1 SLC16A10 SH2B3 TUBA1C C21orf58 TUBA1B PXDC1 CKS1B

Column: 41698_2024_752_MOESM1_ESM.pdf-123-CLEC11A
Genes (63): BEX3 NEK2 CALM3 FGL2 BRI3 VEGFA CCL3L1 ITGAX FTH1 SNX9 FTL CLN6 CEP170 FADS1 NFIC RAC1 NENF IL10 GPSM2 HLA-DPA1 GABARAP FNIP2 LGALS9 SRGAP2B FCGBP H1-0 ACTB OTUD1 CD74 HMGB1 ESCO2 NPL ATF3 SNCA CKAP5 CIP2A CDCA5 UNC93B1 CRTAP SGO2 C3AR1 YBX1 IER3 RCAN1 DTYMK SAT1 PHLDA2 ARHGAP11A PYCARD DLGAP5 NLRP3 HJURP CTNND1 GSN SLC43A2 KIAA0930 PLD3 CEBPB GGH SNN AP2S1 ADISSP TCF4

Column: 41698_2024_752_MOESM1_ESM.pdf-124-RGS10
Genes (63): AMFR FABP5 SAC3D1 SOD2 RHOU UAP1L1 CCRL2 ATP6V1B2 H2AZ2 YWHAH LGALS3BP CDK2AP1 EGFL7 IFITM3 PKMYT1 EPB41L2 NUCKS1 COLGALT1 MACROH2A1 TMT1A KIF20B TCEAL4 GNG5 CD9 GNAS BRI3BP GNPDA1 FRMD4B ADA2 IGFBP4 TMEM14C CTSS CLSPN GBA1 CYB5D1 NAGK SPP1 RNPEP YBX3 NUDT1 SAMHD1 TPP1 SGO1 SKA2 NET1 HLA-DQA1 S100A11 HSPA1B CDKN2C S100A9 RASSF4 SMC4 TIMP1 CD84 NCAPG RNF141 SPC25 BLVRA HYI GNA15 MPP1 MCOLN1 PTTG1IP

Column: 41698_2024_752_MOESM1_ESM.pdf-125-GNS
Genes (63): MT-ND1 HLA-DPB1 SERF2 THOP1 IDO1 CAMK1 CAPG MCUR1 TSPAN3 ATOX1 FOSB PTMS PTTG1 APLP2 ANP32B HLA-DRB1 KLF6 FOS H3-3A PRDX3 DNASE1L3 ADAM15 HSPA1A DHFR LST1 HSBP1 MAD2L1 TYROBP GNAI2 INCENP CIAO2A HEXB ROGDI LAIR1 PTPA OAZ2 CD83 BAIAP2 CYTH4 SWAP70 ASAH1 TMSB10 ANAPC11 GAS7 CTSD MZT2B CENPN LYN SLC12A7 CFD DRAM1 AP1B1 RHOB VIM SLC11A2 KHSRP CORO1C H2AZ1 DEK THEMIS2 ZYX GCA EIF4EBP1

Column: 41698_2024_752_MOESM1_ESM.pdf-126-TBXAS1
Genes (63): ARL6IP1 ATP6V0B IFI6 TSPAN4 GLUL AP2A2 RB1 FUCA2 APOE SPG21 CCL3 TALDO1 CCDC34 RAB34 FCER1G GNB2 VPS35 COX8A SCARB2 MYL6 NSD2 COPS7A MT-ND2 HADH UQCRQ TRIOBP P2RX7 MAF GLA DENND1A HSPB1 ARAP1 COTL1 KLF7 ATP1B1 CD59 GRINA GATM SESN3 YWHAE HSPA6 VAT1 DBNDD2 KMT5A ETS2 DAPP1 GAPDH GNAQ LGALS1 CSTB NCOA4 SMCO4 BLOC1S1 ACSL1 NME2 CKAP2 ACER3 SOX4 UCP2 FLCN SPATS2L RPL39L ATP5MF

Column: 41698_2024_752_MOESM1_ESM.pdf-127-REEP4
Genes (62): EMC9 RPS17 HEBP1 UQCC2 H4C3 APOC1 ATP5PD IL18 KIF22 MAN2B1 PAPSS1 PPIA LAPTM5 BARD1 CADM1 COPRS ANXA2 AP1S2 C6orf62 MRPL23 LMNB1 WASHC4 PCBP2 TMPO LIMS1 RHOA STX7 DCAF12 COMMD4 CLTA ATP6V0C MGAT1 AKR1B1 PFKL ICAM4 NCF1 NUP214 NR4A1 ANKRD9 SNX10 FKBP1A VMA21 ARPC5 VAMP8 PHACTR4 CEBPD RHEB RANGAP1 PCNA HLA-DQB1 VAMP3 MAFG ARL8B SMC2 HDLBP PEA15 NFIA FAM111A ATAD5 GEM PLEKHO2 ETV6

Column: 41698_2024_752_MOESM1_ESM.pdf-128-DSE
Genes (63): UQCC5 MPDU1 ATP6V0D1 RPL26L1 HAUS4 LAMP2 AAMDC CNPY3 MGST2 NADK AURKA PCBP1 NME4 P4HB HIRIP3 ATG3 NDUFB1 WWP1 MIS18BP1 CENPK ACTR2 RPN1 RPS20 TFDP1 ASAP1 CD63 RNASET2 HELLS STAT2 GRB2 PLIN3 EPS8 RAD21 CCDC50 PGD ZSWIM6 APH1A TRPS1 LSM5 SLC66A2 JPT1 TPM3 RIPOR1 PHF19 LSM4 AGGF1 TUBA1A EDEM1 CALM2 FUOM HNRNPUL1 RDX GPX4 RBPJ PLEKHO1 ARPC3 HERC5 ARHGAP4 PTPRE WSB1 CLTC EPN1 KPNA2

Column: 41698_2024_752_MOESM1_ESM.pdf-129-RAP2A
Genes (62): CKS2 LAMTOR2 MT1G MAP3K11 IRAK1 NCAPH2 PABPC4 UBAP2L ANKRD36C RTN4 SIVA1 CDC25B PRKACA TMEM106C SNX2 CNTRL CAPZA2 TMEM176B ARPC1B ATP5F1E NPTN PARVB PTEN H2AX RRAGC ATP6V1F AKR1A1 PGLS BNIP3L RUNX1 EGR1 SNX29 LAP3 PKM SUMO3 DCK TMEM219 TRAPPC5 QKI RNH1 SERPINB6 M6PR MKNK1 RPLP0 CTNNA1 DCAF7 HEXA LRRC58 MT-ND4 MAP3K3 CMTM6 IFI27 DDAH2 MYD88 MYO5A GOLIM4 MGST3 SLC25A24 TYMP APOA2 LPAR6 NICOL1

Column: 41698_2024_752_MOESM1_ESM.pdf-130-COX5A
Genes (63): PPIF SNX5 ENY2 PPP1R15A ATAD2 YTHDF3 POMP UQCR10 ARHGAP17 NRIP1 FAM120A RCC2 UQCR11 KLF10 CBX5 RAB5C VEGFB PCBD1 SAMD1 HP1BP3 NAP1L1 DDX39A IL10RB GNG10 LAMTOR4 NRARP SDCBP IDH2 ITPK1 MTMR14 HMGA1 SGK3 GNB1 ALYREF ZFP36L1 MCM7 TUBB4B ADIPOR1 GNA13 COX6B1 CAPZB NUP62 PTBP1 SNX3 BANF1 PLEKHB2 NSL1 MSRA VPS29 VOPP1 NAMPT SNRPD1 GSTO1 H1-10 ATF4 AGPAT2 SEPTIN11 CNDP2 PLEK MCM5 TACC1 SDCCAG8 GDI2

Column: 41698_2024_752_MOESM1_ESM.pdf-132-CDK1
Genes (63): KIF4A KIFC1 KIF15 FAM111B DEPDC1B CENPA HJURP RAD51AP1 CKS1B CCNA2 NUF2 CENPU AURKB PKMYT1 CCDC34 NCAPG POC1A GTSE1 BUB1B KNL1 NCAPG2 CDCA8 SHCBP1 CCNB2 CENPE SPC24 UHRF1 ORC6 H3C2 MYBL2 CDT1 UBE2T ESCO2 E2F8 ASF1B HMMR CEP55 MAD2L1 MCM10 NCAPH MND1 SKA1 CDKN3 ZWINT CDCA5 CDCA2 KIF2C TK1 PRC1 PBK MELK CKAP2L NUSAP1 KIF23 SPC25 CDCA3 DLGAP5 FANCI CENPW KIF11 FOXM1 KIF14 H3C8

Column: 41698_2024_752_MOESM1_ESM.pdf-133-ECT2
Genes (63): ESPL1 WDR62 KIF18B CDC20 SKA3 CENPK STMN1 ANLN BRCA2 ATAD2 ATAD5 TACC3 SMC4 RAD51 CHEK1 H2AC16 E2F1 BUB1 SAC3D1 SMC2 DHFR PSMC3IP FBXO43 TROAP H2AC14 GMNN STIL FEN1 HELLS DTL DYNC2I2 H2AC12 TTK NSD2 NDC80 CIP2A NRM CDC6 DIAPH3 POLQ TCF19 NCAPD3 PCNA KIF22 SGO2 C21orf58 RRM1 NCAPD2 FBXO5 CIT RACGAP1 E2F2 SGO1 CENPN BRCA1 HMGB3 DTYMK TTF2 CDC45 H2AC17 GINS2 MXD3 CKAP5

Column: 41698_2024_752_MOESM1_ESM.pdf-134-PIMREG
Genes (63): CHAF1A RPA3 CENPH DNAJC9 H4C3 DEK BRIP1 SPDL1 PHF19 H3C4 SPAG5 MCM7 MCM3 RFC3 MCM4 RFC4 H2AC11 ASRGL1 CTNNAL1 EZH2 KIF20B ANP32B NEK2 H2AZ2 TIMELESS HMGN2 TMPO H2AC13 CEP152 SMC3 CCNB1 GGH CDCA7 H2AX TMEM106C ACOT7 KIF18A HMGB2 YEATS4 LRR1 H2AC21 SKA2 LIG1 CBX5 ITGB3BP DDX11 PARPBP CARHSP1 H1-2 LMNB2 SAE1 DUT BARD1 TUBB TUBA1B HIRIP3 NUDT1 HMGB1 TUBG1 PLK1 H2AZ1 H1-3 FANCD2

Column: 41698_2024_752_MOESM1_ESM.pdf-135-DNMT1
Genes (62): ACYP1 LMNB1 ANP32E H2AC20 MCM5 C9orf40 UBE2S H1-4 MACROH2A1 NUCB2 LSM4 MASTL MZT2B H3-3A BANF1 CALM3 MCM8 DONSON SIVA1 USP1 DDX39A PTTG1 TUBA1C TEDC1 BRI3BP HADH POLD3 VRK1 SNRPD1 FANCG SSRP1 H2BC9 NCAPH2 WDR76 MZT1 FAM111A HAUS8 HAUS1 NUCKS1 CCDC167 SMC1A RFC5 RBBP8 ARHGAP11A PTMA ZGRF1 MCM2 RANBP1 RAN IDH2 PPIA ARHGAP19 MAD2L2 INCENP COX8A PSIP1 CDKN2D RPL39L CENPS CEP57L1 FANCA BCL2L12

Column: 41698_2024_752_MOESM1_ESM.pdf-136-MCM6
Genes (58): MIS18BP1 ILF2 CNTRL SUPT16H LSM5 GNG5 DCK HNRNPAB HMGXB4 SNRPB GPSM2 RAD51C RAD21 CD38 IFT25 CPAP MSH2 MAGOHB CCP110 CDK2 SLC25A5 ALYREF RHEB NONO HNRNPR TFDP1 EBP CRIP1 DCTN3 RNASEH2B H2BC15 CDC25B CKS2 HTATSF1 RALY AURKA TOPBP1 RNASEH2C PRPSAP1 CFL1 SUZ12 GAPDH CBX3 ECI1 CCNE2 IMPA2 DDB2 CEP43 MIS18A PPM1G HPRT1 AP1M1 CDKN2C BLM BACC1 RFC2 TUBB4B NFYB

Column: 41698_2024_752_MOESM1_ESM.pdf-137-HIST1H4E
Genes (63): CDCA4 TPRKB SMCO4 RBBP7 INAFM1 HYI GMPS CBFB JPT1 HLTF PIN1 HINT2 IFI16 MICB RCC2 HMGN1 SNRPF BUB3 LBR VIM SUMO2 SLBP CEP135 CDK5RAP2 H1-10 REEP4 NASP COPS3 HP1BP3 CTCF CDK4 FDXR PSMC3 THRAP3 PCNT PA2G4 CCDC82 IFI27L1 NUDT15 ARL6IP1 CENPX KPNB1 ANAPC11 C12orf75 HNRNPD MAZ POLR3K NAP1L1 NUDT21 SRSF10 RANGAP1 ERH VDAC3 CDKN2A CFAP20 YWHAH TEX30 PFN1 ATP23 CBX1 PSMB9 MGME1 PXMP2

Column: 41698_2024_752_MOESM1_ESM.pdf-138-E2F3
Genes (62): CTDSPL2 RECQL WEE1 HNRNPF PRKDC POLE3 SNRPG TAF15 RPLP1 BAZ1B XRCC5 PSMB3 PBRM1 SLF2 AP2S1 PCBP2 MED30 GINS4 FDPS MPHOSPH9 NUP50 C4orf46 OXCT1 MRPL51 AKR7A2 PSMB8 RABL6 NAA38 HNRNPA2B1 GUSB TALDO1 RBM17 CMC2 PPP1CA NUP210 SAMD1 ZDHHC12 CKAP2 SASS6 XPO1 TBC1D10B EMC9 SFMBT1 DOCK2 CASP8AP2 NUP160 SRSF3 CEP57 HAT1 EXOSC8 LUC7L2 ARPC5L ACTG1 PDS5B MZT2A DBI SYNE2 SSNA1 MCUB HNRNPUL2 LSM3 RPA1

Column: 41698_2024_752_MOESM1_ESM.pdf-139-C1orf35
Genes (63): BAX NFATC2IP ANKRD36C TDP1 SET NOP56 TAF1B PRDX3 CASP2 ACAT2 TCERG1 UBE2I HNRNPA3 MRPL11 COMMD4 SNRPD3 CCDC88A UBALD2 PGAM1 SHMT2 ACTL6A MTF2 POP4 HMGN3 LRRFIP1 DPM2 MT2A SPATS2 LSM2 VBP1 PSMB2 REV3L TMEM107 NUMA1 ARPC5 UBB MRPS16 DBF4 HAUS4 RBX1 MTHFD1 POU2F1 TRNAU1AP RUVBL2 CLIC1 NIBAN1 TPR POP7 GLIPR2 PARP1 RPA2 KIF2A BLOC1S1 GGCT STAG2 SRRM1 PNN SH3GLB2 EIF2S2 PHF5A ATL3 FAM76B MRPS11

Column: 41698_2024_752_MOESM1_ESM.pdf-140-DAZAP1
Genes (59): TPI1 ISY1 PRIM2 PGP TRIM28 PSMA4 RIF1 RBBP4 DDX46 SARNP EXOSC9 FAF1 ITGAE TPP2 ACTB HNRNPUL1 STAG1 COX5A WDR54 SRSF4 CALM2 ILF3 BRD7 SF3B3 STRN SF3B2 NDUFA7 PAFAH1B3 RPLP0 SLFN13 PLP2 NELFE PDCD5 SNRNP25 NDUFS6 YBX1 PMVK SAP30 ATP5MG PDIA6 COX6A1 SUGP2 CTNNBIP1 SPINDOC PSMG2 PRRC2A ZFP91 DCAF7 GLRX5 CCDC28B PMM1 MTHFD2 CHCHD2 PSMA1 ARL6IP6 MAGOH SEPTIN7 ILKAP DNAJC8

Column: 41698_2024_752_MOESM1_ESM.pdf-141-ACP1
Genes (63): NAP1L4 NDUFV1 ENO1 CCDC14 POLD2 SNRPA1 ANAPC15 ODF2 SMS ELP6 EIF4A3 TMEM18 LDHB TMEM238 PSMD8 AHI1 PPDPF ARPC2 TMEM242 COX6C CORO1A NDUFB1 COTL1 TMUB1 RPS6KA5 TIPRL BUD31 ATP5MC3 TXLNA SRP9 PPIH RAB5IF LCP1 KHDRBS1 SUDS3 THOC2 HDAC1 IMPDH2 HPF1 NDUFA2 CLTA GANAB HDGF USP39 SRPK1 GSTO1 CEP78 UQCC2 DHX15 PSMD2 HMGA1 RBMX YPEL1 TESC ZNF524 RAC2 SNRNP40 TPM3 RHOA TFDP2 N4BP2 SEPHS1 YWHAQ

Column: 41698_2024_752_MOESM1_ESM.pdf-142-CGAS
Genes (63): TMEM181 SMC5 ZNF207 RBBP6 ITGB1 CHD4 UBE2A HNRNPA1 MRPL23 TBC1D15 TXN2 APIP UPF3B KPNA2 NCBP3 ELP5 TXNDC17 PSMD7 MRPL37 RPL26L1 SEPTIN6 RAB8A PSMA6 USP48 UBA2 LSM7 DCPS ARPP19 PPIL3 NDUFC2 PHB2 TRAPPC1 SCCPDH RAC1 STK39 DDT PSME2 ATXN2L PIGX SNRPA ATG3 PRPF38A EIF5A IQGAP1 SREK1 IER3IP1 PSMD14 NUBP2 BTG3 TES ING2 AP1S2 PPIG NHERF1 SASH3 NDUFAF3 GPAA1 DCP2 ELAVL1 MRPL16 UFD1 HLA-DRB5 PDS5A

Column: 41698_2024_752_MOESM1_ESM.pdf-143-TNFSF10
Genes (63): KMT5A SMARCA4 DDX23 APPL1 SEPTIN11 MRPL52 RFC1 SNRNP27 RAB11A MEA1 NDUFS8 PPP4C RAB1B SPN TMEM258 HES6 MED6 MAPRE1 MBD4 HNRNPL CACYBP MRPS18C EMC8 PCM1 ARID1A PKM SNX5 RPS27L ELOC PAXX TPGS2 TAF3 ATP5F1D RRP7A MRPL54 ABCF1 ATP5F1B NELFB PDLIM1 LARP7 SPTBN1 NUP58 STAT1 CKLF KHSRP PTBP1 DCXR NDUFB3 FABP5 SFPQ CISD2 CCT6A PYCR2 NTAN1 TRIR SNRPC PRPF3 ATP5F1C PRPF40A NDUFB10 CDK11B PSMB6 DESI2

Column: 41698_2024_752_MOESM1_ESM.pdf-144-IMMT
Genes (63): MTRFR TLN1 LDHA BOLA3 CREB1 FUBP1 NUP62 SERBP1 DOCK8 RBM25 GTF2F1 SMCHD1 CYC1 TMOD3 GMFG FIBP RBM22 HIVEP1 ATP2A3 PSMC1 FKBP5 RAD23A GZMA HNRNPM SF3B6 VPS29 TOMM5 UCP2 SPCS3 UQCRH PSMD1 RBM8A HLA-DRA EED TFAM CDKN1A ANKLE2 USP14 TRIAP1 PNKD S100A10 MRPL13 RTRAF WAS TACC1 USP22 RALBP1 EWSR1 RBM27 APOBEC3G TRAPPC2L RUNX3 DDX39B NUCLEOLIN ACAA2 KATNBL1 FKBP3 TIMM10 NDUFAB1 UQCRQ SUMO3 TP53I13 PARK7

Column: 41698_2024_752_MOESM1_ESM.pdf-145-VDAC2
Genes (63): TECR ADD3 SNX10 PSMA7 GMCL1 UBN1 PRPF8 ARL6IP4 PSMB1 NDUFA6 SEC11A RASSF1 BCLAF1 HADHA COXFA4 IPO7 LSM6 ANAPC5 ZC3H18 DECR1 UQCRC1 WDR1 ITGB1BP1 SH2D1A MDH1 CNOT1 LUC7L3 SLC25A11 LEO1 UBXN4 DAXX RTF1 NSD3 HNRNPA0 RNF167 ATP5PB UBE2D2 NDUFS3 SRSF1 PSMC5 DGUOK TP53 TMSB10 MRPL57 LRRC59 SLC25A3 SMARCE1 OSBPL8 IFI27L2 MYL12B PAXBP1 ATP5MF MYO1G MPC2 COPE POLR2A CHRAC1 PCBP1 ILK SMARCD1 ZFAND2B PSMA2 SNRNP200

Column: 41698_2024_752_MOESM1_ESM.pdf-146-XRCC6
Genes (62): ANXA5 EIF2S3 RAB27A NUDT5 PABPN1 SNRPE MT-ND6 CCAR1 IDH3G GNAI2 GBP4 GSTP1 CTDSP1 RPSA AKT1 PHIP NDUFA12 SMARCC1 ABRACL PARP14 SEM1 COX17 ZC3H13 MIEN1 SNW1 DNAJC1 CHD3 PSMA5 DIAPH1 PSMA3 GRK6 RNF126 GNB2 CEP350 TPM4 PPP1CC PSMB10 PCMT1 PSMB4 ANP32A ADRM1 RSRC2 SRSF11 MAP2K3 SRRT LMF2 ATP5PF CCT8 C1orf21 CNPY3 EIF4E2 STX11 POLR2G ATP5F1A COX7A2 KRT10 ARPC3 RNPS1 ARHGDIA HIPK1 SPAG9 ATP5PO

Column: 41698_2024_752_MOESM1_ESM.pdf-147-NBN
Genes (63): S1PR4 TEX264 BRK1 PSMB7 NDUFB11 HINT1 MRPS6 HNRNPK SRP14 YY1 SPCS2 SVIP CCT5 AURKAIP1 SRSF2 PTGES3 MSN C1D LNPEP TMEM109 PITHD1 EMB CD70 PSMD11 YWHAE ANKRD10 NPM1 UXT SF3B1 NUTF2 MESD BRD2 TAP1 CAPZA1 TIFA MT-CO3 CCT2 G3BP1 UBE2M TXN SSBP1 CDK2AP2 ATP5IF1 STOML2 GTF2A2 HNRNPC PRP4K TIAL1 ACIN1 GNAS BCL7B STARD3NL MED4 CSNK2B PSME1 NDUFV2 POMP STK24 HNRNPU HSPA8 ATP5MJ SLC20A1 CCT3

Column: 41698_2024_752_MOESM1_ESM.pdf-148-WASF2
Genes (58): LAG3 SARAF PMAIP1 GAPDH SLC38A2 COX7B MT-CYB PRPF38B CCL4L2 BAZ1A MAP3K8 ARHGDIB CD8B RBM3 HIPK2 CD8A RPS26 BIN2 ATP5MC2 COTL1 SUMO1 NCOR2 ROCK1 TUFM JUND DNAJC7 ZFP36L2 SAP18 CD3D ANXA6 CD3E DUSP2 RGCC SAMSN1 UQCR10 BSG CCL4 GZMK TNFSF9 NUDC AIP RBM26 MT-ND4 SSR2 WAC ATP5F1E ARRB2 SAFB RPP21 CALM1 EIF3A LY6E TCEA1 IL32 OSTF1 KLF3 SLC2A4RG PPP1R12A

Column: 41698_2024_752_MOESM1_ESM.pdf-149-LEPROTL1
Genes (46): UBC FTH1 JUNB DUSP1 XCL1 TYROBP OAZ1 ACTB YPEL5 CD74 CCL5 TUBA4A KLRC1 ANXA1 ELF1 FOS ZNF331 FOSB CD7 DNAJB1 GZMK LAT2 CXCR6 FCER1G APOA2 DDX24 S100A6 DUSP5 KLF6 ITM2A ALOX5AP TUBA1A HLA-DRB1 FABP5 VIM HLA-DPA1 LIME1 GSTP1 HSPA8 LCK DUSP4 XCL2 MCL1 HLA-DQA1 NR4A2 B3GNT7

Column: 41698_2024_752_MOESM1_ESM.pdf-150-CD81
Genes (48): CD63 CCND2 IL2RB SERPINE2 TNFSF14 CLIC3 ICAM1 REL STX11 TIPARP OTULIN CSF2 CMC1 PDLIM1 NFKB1 SRGN ANP32A CCL3 PHLDB2 NR4A2 SLFN13 TIGIT KLRF1 TOX2 FAM177A1 ALOX5AP GADD45B CXXC5 JUND GNL3 CLDND1 IRF8 PRR7 NCAM1 DHRS3 BCL2L11 ZFP36 ATP1B1 METRNL PTMA NFKBID MATK IFITM2 NFKBIA CD160 CEMIP2 CXCR6 DUSP1

Column: 41698_2024_752_MOESM1_ESM.pdf-151-FOSL2
Genes (60): PDE4B APMAP SH2D1A STK17A CDC42SE1 BIRC2 KLRC3 HSP90AB1 CEBPD PIK3R1 IFITM1 ATP6V0C PABPC1 H3-3B VPS37B RBBP8 BST2 PDE4A SKIL TMIGD2 UBB TNFRSF18 TNFSF10 AREG MCTP2 BCL2A1 ARL5B ADGRE5 MAP3K8 NINJ1 CASP3 IRF1 RAB9A RAB11FIP1 CD38 ATP1B3 NFIL3 POLR2K KRT86 TCF7 LTA MKNK2 ZBTB16 BAZ1A STARD3NL DNAJA1 AOAH KDM6B H2AJ ZNF331 CSRNP1 CD83 PDE7A SQSTM1 IFITM3 SLC16A3 CD247 FEZ1 YPEL5 IFRD1

Column: 41698_2024_752_MOESM1_ESM.pdf-152-DENND4A
Genes (40): HSP90B1 CHMP1B NFE2L2 HSPD1 CYCS GYPC IFNG APOBEC3G GPR35 BCAS2 KLRD1 RHOC PLIN2 RANBP2 RAB21 DNAJB6 CCNH CCL4 PPP1R2 CCDC107 HSPE1 SERTAD1 LTB FOS COTL1 RBM38 FAM107B PIM2 DDIT4 POLR1F SYTL3 TAGAP RBM39 FGFR1OP2 NFKBIZ ARL4A OFD1 RAB8B ZC3H12A EIF4A1

Column: 41698_2024_752_MOESM1_ESM.pdf-153-IL7R
Genes (10): KLRB1 RPL13 LST1 TNFRSF25 IL4I1 TPT1 SLC4A10 CCR6 RORC AQP3

Column: 41698_2024_752_MOESM1_ESM.pdf-154-KIF5C
Genes (22): KLRG1 RPS23 GPR65 RPL10A CD28 PHACTR2 CA2 RPS8 NCOR2 SLAMF1 RPL17 RPS9 RPS6 DPP4 EEF1A1 DUSP16 RPS18 IL23R RPL3 RPL32 RPS2 CAMK4

Column: 41698_2024_752_MOESM1_ESM.pdf-155-NCR3
Genes (59): RPS4X RPS3A RPL37 RPL13A RPL26 FURIN RPS13 RPL18A CD52 RPLP0 RPL35A PBX4 RPL12 RPL34 RPL23A RCAN3 RPL23 FEZ1 RPS11 RPL9 RPL19 G3BP2 RORA RPS19 JAML RPS25 RPS14 SPTY2D1 TNFAIP3 RPL36A PFKFB3 RPL15 RPS29 ME1 RPS20 RPLP1 RPS12 SPOCK2 SLC7A5 RPS16 SERPINB9 RPL27A EEF1B2 HPGD CD8A IL23A CD3D GPR171 CD160 PTMS RPL37A PDE4D RPS27A RPSA RPL28 RPL10 RPL21 RPS5 TNF

Column: 41698_2024_752_MOESM1_ESM.pdf-156-RPL29
Genes (57): IFNGR1 CXCR6 RPS6KA3 RACK1 RPL18 RPL30 FAS TRAT1 SATB1 RPS17 ODF2L RPL4 CD6 GPR35 RPS27 ATF7IP2 NFKBIA EEF1G GNA15 UBA52 RPS21 CD3G TRAF1 SNX9 RPL27 COLQ RPS3 RPL7 STAT1 JUN RPL8 CD2 IKZF2 RPL5 CD27 RPL36 S100A4 APOL3 RPL41 ZDBF2 FLT3LG RPL31 NFKBIZ CEBPD SIT1 ZBTB16 CCSAP CERK RPS24 NFKB1 TTC39C LCP1 SYNGAP1 RPL11 EIF3E BCL2 GTF3C1

Column: 41698_2024_752_MOESM1_ESM.pdf-157-IL32
Genes (60): CD5 CD96 CD44 RPL6 FNBP1 NUP62 TNFRSF18 EML4 BCL2A1 SYTL2 PBXIP1 ZNF267 ABRACL PPA1 MDFIC PRR5 CD48 MT-ND3 NPM1 RPL35 CD70 RPLP2 NINJ1 TRIM69 DDX21 PAG1 SEC14L1 POU2F2 IL18RAP CD3E OSTC GBP5 FKBP11 MT-ND5 RPL24 MT-ND1 HNRNPA1 PIM3 MT-ND2 RPL38 CCNG2 BTG1 PHLDA1 PAK2 RPL22 RAB18 CD69 SOCS3 RAPGEF6 PLCB1 PDCD4 LAPTM5 LTA NAP1L1 DYNLT3 TIFA YWHAH BIRC3 GPRIN3 CD83

Column: 41698_2024_752_MOESM1_ESM.pdf-158-HIVEP2
Genes (62): RASGRP1 TC2N GPX4 PIM1 NSUN6 NFAT5 EIF3H TOMM20 EIF5A CCDC107 SYNE2 RGS2 NDUFV2 SMAP2 CCNI CYB5A TMEM123 BHLHE40 ANKRD12 PDE4B KDM6B PABPC1 SPCS3 HOPX TERF2IP JUNB GSPT1 CCL3L1 RANBP1 DUSP5 RNF19A HNRNPC INTS6 VIM VPS13C NFKB2 BCL11B SERBP1 EZR CUTA MYBL1 NR4A1 BTG2 MGAT4A IER3 S100A6 CKLF PARP8 PFDN5 CLINT1 CXCR4 MAF LAG3 ANP32E RPL22L1 SRSF7 IGFLR1 GLIPR1 EMB SELENOH NOP53 STAT4

Column: 41698_2024_752_MOESM1_ESM.pdf-160-RPL13
Genes (50): KIF5C KLRG1 RPS2 NFKBIZ IL23A NCR3 LST1 PIM3 SLAMF1 NFKB1 TNFRSF18 NFKBIA RPL18A RPL3 JAML CD52 RPS23 RPL17 DSE FURIN RPL21 RPL28 DPP4 RPS12 NR4A1 RPS16 GPR171 RPS9 PHACTR2 SYNGAP1 IL23R BIRC3 RPS18 RPL32 TRAF1 KDM6B RORA PDE4D RPLP0 RPL27A RPL10A RPS8 RPL10 RPL26 RPS6 RPLP1 CD28 NCOR2 RPL9 FEZ1

Column: 41698_2024_752_MOESM1_ESM.pdf-161-SNHG16
Genes (62): RPL41 RPSA CCL3L1 SATB1 RPS27A CD3D BTG1 CD160 ZNF267 RPS4X RPL12 DUSP5 JUN NINJ1 GTF3C1 DDX21 ZDBF2 PTMS CD83 IER3 RPS13 RPL34 SPOCK2 EEF1B2 RPL13A MYC RPS20 RPS24 CAMK4 POU2F2 HPGD S100A4 RPS29 SPTY2D1 REL RCAN3 RPL23A RPL19 RPL15 STAT1 PHLDA1 CCSAP G3BP2 RPL37 RPS14 FAS RPL23 RPS5 RPL29 RPL18 SPRY1 RPS25 PBX4 CD8A PPP1R15B GNA15 NFKBID GPR35 TIFA RPS19 RPS3A RPL37A

Column: 41698_2024_752_MOESM1_ESM.pdf-162-JUND
Genes (61): HNRNPC STAT4 ZC3H12A SOCS3 CXCR4 RPS17 PLK3 MT-ND2 IGFLR1 PDE4B LTA RPS11 BCL2 TRAF4 VIM PPP1R15A CCNG2 RPL35A HNRNPLL ZBTB16 RPL36A RPL30 ICE2 FKBP11 MT-ND5 NAP1L1 TRAT1 GALC CCDC107 APOL3 UBA52 MT-ND3 BHLHE40 EEF1G HLA-A CAMK2N1 INTS6 SDC4 RPL24 RPS3 IL32 ABRACL CD2 DYNLT3 RPS21 IER5 TNFRSF4 EML4 RANBP1 ODF2L CD70 SYNJ2 RPL8 TTC39C NPM1 CDKN1A FNBP1 RPS27 PABPC1 IKZF2 NDUFV2

Column: 41698_2024_752_MOESM1_ESM.pdf-163-CD96
Genes (59): HIVEP2 RPL4 PPA1 RAB21 RPL27 CKLF CCNI GPRIN3 LUZP1 SEC14L1 UBALD2 KMT2E EIF3E CD3G TMEM123 EZR RNF19A RPS6KA3 RPL36 HSP90AB1 PTMA SRSF7 RGS2 GPX4 NFAT5 RGS10 PKM RASSF2 SYTL2 CHD4 LCP1 SMAD3 OTULIN FLT3LG SMAP2 CEBPD GPBP1 RPL5 GSPT1 DENND4A PAK2 MDFIC BTG2 MT-ND1 RPL7 CUTA RPL35 RACK1 PRR5 CYB5A RPL31 GBP5 DDX3Y RAPGEF6 PDCD4 CD6 NSUN6 CXCR6 PIM1

Column: 41698_2024_752_MOESM1_ESM.pdf-164-IFNGR1
Genes (59): LAG3 DDX3X NFE2L2 TERF2IP DNAJA1 RASGRP1 PHF1 GLIPR1 SYNE2 CDC37 BIRC2 SEC61B ANP32E EMB BZW1 NFKB2 ELOVL5 POLR1F KLF6 RPL38 GBP2 MT2A NOP53 JUNB GPSM3 CREB1 CD44 CD69 CCL4L2 PFDN5 PRRC2C LPXN OSTC METTL21A ADGRE5 RGCC SRSF2 MCL1 FAM107B ANKRD12 ISG15 RPL22L1 EIF4A1 VMP1 HOPX GLS MT-ATP6 TIPARP CD48 EHD1 RELB CCNT1 SERBP1 SKIL LAPTM5 MGAT4A PAG1 S100A6 ARL5B

Column: 41698_2024_752_MOESM1_ESM.pdf-167-AREG
Genes (62): NCR3 HSPA1A METRNL GFOD1 PYHIN1 XCL2 UCP2 CCND3 C1orf56 RHOA PSME1 ACTG1 CDC42SE1 MYL12A CD99 HOPX GNPTAB ABHD17A BSG TMIGD2 GABARAP S1PR5 CTSC RAC2 CD7 APMAP CEP78 IL2RG C1orf162 FGL2 LGALS1 CLIC1 ACTB PDIA3 CCL4 CARD16 KLF2 ABI3 RHOC APOA2 FTH1 CD53 TIMP1 SYNE1 CLIC3 DHRS7 DBI GLIPR2 HSH2D TXNIP PSAP SRGN SDCBP SERF2 BIN2 TGFB1 TPST2 HSPA5 NFE2L2 CAPNS1 CCL3 CCL4L2

Column: 41698_2024_752_MOESM1_ESM.pdf-169-FLNA
Genes (61): ANXA6 BIN2 TGFB1 PSME1 TFDP2 KLRF1 CD99 ATP5MC2 FTH1 CARD16 MYO1F APOA2 TYROBP CDKN2D KLF3 RAP1B CCND3 ZEB2 FXYD5 SRPK2 ABHD17A FCRL6 RASGRP2 IFITM1 CAPNS1 DHRS7 FGL2 C1orf162 LSP1 IER2 ITGB7 UBB SYNE2 TXNIP LYAR DSTN ARPC2 MT-CYB TCF25 MYL12A HLA-DPB1 PTPN12 CLIC1 S100A10 HSPA1A ACTB LY6E CD47 CTSC RAB29 RPS26 TKTL1 SYNE1 DOK2 PYHIN1 S100A6 CTSD SELPLG IFITM2 SAMD3 RIPOR2

Column: 41698_2024_752_MOESM1_ESM.pdf-172-REL
Genes (61): TNFSF9 CDC42SE2 RPL21 CHD2 BCL2L11 FAS DDX17 CBLB SMAD7 YPEL5 KDM6B PRR7 PPP1CB ARID4B SYTL3 PTPN22 PRRC2C NR4A2 PRDM2 MKNK2 PDE4B PDE7A BRAF CALM2 ZBTB1 HLA-DQA1 STK17A SKIL STK17B TCF7 CNOT6L TERF2IP HNRNPC IKZF3 SRSF2 TUBA4A ASXL2 RPL37A HLA-DQB1 RPS20 TANK RPL27A ZNF331 TIPARP SRSF7 CCND2 RPL3 JUNB STAG2 SYNM NFKB1 XCL1 SH2D1A RPS9 CHD1 DDX5 TNIP3 SUB1 FAM177A1 RPL13A PPP1R2

Column: 41698_2024_752_MOESM1_ESM.pdf-174-CDC42SE2
Genes (57): RPS6 RPS9 NAA50 TANK RUNX3 SLC38A1 IRF1 HLA-A EIF4A2 RPS19 BIRC3 PDE4B EIF5 FAS RPL23A CALM2 CXCR4 RPL21 CASP3 DDX5 KMT2A KRAS ZBTB1 GADD45A RSRP1 ARID4B TNFSF9 GPBP1 SLFN11 RPL13A ZEB2 GCC2 GPR174 FGFR1OP2 CD3E ASXL2 PRKACB CALM1 SRSF7 TRAT1 CD3G RPS14 H2AC6 TERF2IP YPEL5 CEMIP2 CNOT6L ALB RPL41 TNFRSF9 RPL13 EOMES SYTL3 STK17A HCST CBLB RPS20

Column: 41698_2024_752_MOESM1_ESM.pdf-175-SRSF5
Genes (8): DDX17 PTPN7 WNK1 IDI1 ZNF331 FYN KLRC2 PTGES3

Column: 41698_2024_752_MOESM1_ESM.pdf-176-CD74
Genes (21): FTL DNAJB1 EEF1A1 GABARAP CTSB CXCL12 DCXR EEF1D DUSP2 CEBPD GADD45A CSNK2B EDN1 GAPDH FCER1G CST7 CYP2E1 EEF2 CDKN1A FTH1 CD99

Column: 41698_2024_752_MOESM1_ESM.pdf-176-RNASE1
Genes (21): RPL39 RPS15A RPS21 RPL32 RPL30 RPS28 RPS26 S100A10 RPS10 RPL6 RPL36 RPLP2 RPL34 RPL5 RPS4Y1 RPL11 RPS12 RPL22 RPL36A RPS13 RPL12
